Source: Rummagene, which extracts columns of genes from supplementary tables. Genes are given as human symbols even where the study used another organism, and not in the table's order.

Genes (179): RTN3, SIN3B, MARK3, MAPK14, MAP3K11, SIGLEC9, CXCR2, P2RY13, TLR8, BPI, RNASE2, MAP3K3, CD4, CYBB, HCK, PTEN, CLEC10A, HADHA, DHX8, ZDHHC3, CARS2, UBXN2B, GIT2, MNDA, TREM1, FPR2, SPG11, MACROH2A1, PSTPIP1, NDST2, MNT, IMPDH1, NSFL1C, GABARAP, CSF3R, CD93, AKAP13, NUBP2, LILRB1, PHIP, CEACAM4, CAPN2, NCF4, WASHC4, KCNMB1, SIK3, TSEN34, LILRB2, NCOA4, DNAJC13, AIF1, CD300C, DPEP2, PIAS1, PPP1CB, RARA, CLEC3B, TMBIM4, BEST1, PADI4, NUP214, FCGR3B, AHNAK, RBM15, LST1, CCR2, RPH3A, ARF5, TPD52L2, RHOT1, CD33, FGR, CAMKK2, CLEC4A, PTGIR, OGFR, SEC11A, EIF4E2, TMEM11, WAS, UBE2D1, FCAR, SUN1, PCTP, DOK2, LILRB3, RETN, IL17RA, NEK4, USP4, NPLOC4, HSPA6, CTBP2, SNX17, ATG3, FCN1, LILRA1, MS4A6A, STAB1, SH3BP2, CSF1R, PILRA, PPM1F, CERT1, MAN2C1, LILRA2, TSPO, STX12, CX3CR1, DOK3, LILRA5, NKIRAS2, COMMD9, PRKCA, TLR7, ANXA1, BTAF1, RBM41, STRN4, IL10RA, WWP2, RGS19, MARCO, HDHD5, LY86, PTPN18, DENND1A, VENTX, KLHL18, CFP, PGLS, CAST, SLC11A1, F13A1, PANK2, LYL1, ASGR2, S100A12, CLEC4E, TREX1, CAPN3, CD101, BTK, KDM6B, HIPK1, S100A10, RIN2, MED13L, CAPNS1, FBXO11, S100A6, FBXL5, MBOAT7, FOLR2, C3AR1, FCER1G, ACAP2, USP15, CALCOCO2, MTMR14, COQ2, CD163, UBR2, SETX, CEPT1, HOOK3, DHX57, ANKS1A, PLP2, YTHDF3, FAM32A, METTL9, LTBR, QKI, TASL, MYO1F, AGFG1, MTMR3, SLC38A10
Column: 13059_2020_2021_MOESM3_ESM.tsv--gene_symbol
Caption: all compression features for both VAE models with k = 2 and k = **3**  Neutrophil and Monocyte Gene Sets. Entrez gene IDs and gene symbols for two xCell gene signatures (Neutrophil_HPCA_2 and Monocyte_FANTOM_2). Associated with Fig. 6

Paper: PMC7212571
